Paper: PMC9058077
Gene lists read by software from the paper's tables and supplementary files (Rummagene). Names were converted to human gene symbols, whatever the organism studied; row order is not kept.

Column: fneur-13-866983.nxml--Unnamed_0
Caption: deficiencies (CLN1, CLN5, CLN10, and CLN11) but also transmembrane protein defects (CLN3 and CLN6) (**Table 2**)  Preclinical ocular-targeted gene therapies for NCLsCLN1CLN3CLN5CLN6CLN10CLN11
Genes (6): CTSD, CLN6, GRN, CLN3, CLN5, PPT1
